Paper: PMC8446821
Source: Rummagene, which extracts columns of genes from supplementary tables. Genes are given as human symbols even where the study used another organism, and not in the table's order.

Column: ijh-10-34.nxml-Table_2-Unnamed_0
Caption: MDS/AML group and two in the MDS group (17.86 vs 2.82%; p = 0.018; **Table 3**)  The frequency of mutant genes in the MDS and MDS/AML groupsU2AF1ASXL1RUNX1TP53NRASSETBP1ETV6GATA2TET2NPM1PTPN11SF3B1CEBPAIDH1IDH2WT1CBLEZH2FLT3KRASPHF6
Genes (22): ASXL1, CBL, CEBPA, ETV6, EZH2, FLT3, GATA2, IDH1, IDH2, KRAS, NPM1, NRAS, PHF6, PTPN11, RUNX1, SETBP1, SF3B1, SRSF2, TET2, TP53, U2AF1, WT1

Column: ijh-10-34.nxml-Table_3-Gene_mutation
Genes (21): ASXL1, CBL, CEBPA, ETV6, EZH2, FLT3, GATA2, IDH1, IDH2, KRAS, NPM1, NRAS, PHF6, PTPN11, RUNX1, SETBP1, SF3B1, TET2, TP53, U2AF1, WT1
